Paper: PMC11058876
Source: Rummagene, which extracts columns of genes from supplementary tables. Genes are given as human symbols even where the study used another organism, and not in the table's order.

Column: 12276_2024_1213_MOESM1_ESM.pdf-1-Antibody
Genes (12): COL1A1 FAS GAPDH LCN2 MMP9 SCD SMAD2 SMAD4 SMAD7 SREBF1 TGFBR2 TIMP1
